Source: Rummagene, which extracts columns of genes from supplementary tables. Genes are given as human symbols even where the study used another organism, and not in the table's order.

Genes (880): AIFM1, GAK, EMD, PCBP1, AGFG1, MACF1, ARFGAP1, USP15, TOMM22, RPS24, CKAP5, RAD50, RPS18, AKAP17A, COG5, CHD4, GCN1, FLNC, CISD1, TCP1, CORO1B, NAV1, ZBTB33, PARP1, SYNJ2, CDKAL1, SLC38A1, KNOP1, AARS1, NUP155, MCL1, CCDC43, SPEN, NUCKS1, EXOC5, RABEP1, RNASEL, STAT3, MCAM, EGFR, BBX, FANCI, KDM3B, TRIP11, IGF2R, RTN4, SH3PXD2B, METTL13, RPS25, NME1, SLC33A1, MYO10, NOP58, EIF5, RAB1A, BCR, CTNND1, SEC23IP, RPS2, SNAP47, WDR44, YKT6, RSBN1L, SLC1A3, SLC25A1, RPL24, NCAPD3, TEX264, GAPVD1, GEMIN5, FTSJ3, PEX19, NEK4, RHOT2, GART, MYO5A, MACO1, PRDX6, RANBP3, HK2, POLR2A, CNN2, HLCS, PAPOLA, TAGLN2, HAUS6, NUCLEOLIN, WASHC2A, PRPF8, OCIAD1, NUMB, HK1, ATP5F1B, CSE1L, ACBD5, TBR1, NOTCH2, EIF4B, RPS9, AAMDC, H1-10, MTHFD1, LDHA, LBR, PRRC2C, CRYBG3, DDX21, ACAT1, EP400, SH3D19, GAB1, NEK9, PLS3, PRKCD, SLC39A10, STIM1, TRAPPC9, HSP90AB1, GOLGB1, ALDH3A2, KSR1, PTPN14, EPHA2, SLC12A2, DNMBP, PTDSS1, AKAP9, PKM, MARCKS, RAPGEF6, MAP7D3, DPM1, CAMLG, PDCL, AHSA1, EVI5, FMNL3, LTV1, COPG2, SLC6A15, ACAP2, PDXDC1, AKAP10, MAP1B, INPPL1, CHD8, TOMM70, EIF3A, RPL32, PDLIM4, ADD3, RPL29, SCAMP3, AAK1, TCOF1, ABCC5, BAG3, RPS13, PDLIM1, SLC12A7, RANGAP1, TPD52L2, PYGL, RPS27, VPS54, EPB41L2, TIMMDC1, TIPRL, IPO5, TUBA1B, EIF4G1, SNRNP200, CCT8, CSDE1, CHMP5, AVL9, PLD6, NECTIN2, RPL37A, DVL2, CLMN, ATG2B, MRE11, MICU1, TNRC6B, TRIM9, RAB6A, LYPLA2, TXNL1, DCD, PI4KB, PIK3R4, ADAMTS1, GPAM, PHF6, MED1, NSFL1C, CHMP7, KIF5B, SYNE1, GGA3, ANKRD26, RPL23A, SSRP1, RPS19, BPTF, ARMC10, WDR41, GCC2, NDC1, VBP1, PRSS3, AMER1, PRPF40A, CACYBP, NUDT5, FHL1, ARHGAP21, SGPL1, SGO2, POLR2B, ARMCX3, YWHAE, XIAP, PRKCH, VPS13B, EIF4ENIF1, EPB41L3, RANBP1, KIAA0319L, PI4KA, SEC63, BCAS3, SNRPE, GNL2, HSP90B1, ARL1, SSR1, SCAF1, UNC13B, HELZ, RPS20, PALD1, DDX3X, RPL36, CIAPIN1, PCNT, TMPO, NBR1, SEC62, ALDH18A1, DST, ADD1, LETM1, CYB5R1, SLC4A7, DDX27, SMPD4, DHX16, PTPN11, PFN1, TUT4, COPB2, MTHFD1L, LARP4, SLITRK5, HSP90AA1, GOLGA4, RPS23, DZIP3, PLCH1, MFF, VPS13C, MYO6, STAT1, LYAR, UBE2M, CKAP4, RBM25, ARL6IP4, BRAP, EIF4H, GOLGA2, RUVBL1, CBL, RPS27A, GPRASP2, FKBP4, EFL1, RPS11, EFHD2, NUP153, RAB3IL1, CD99, EXOC3, SPAG9, CPT1A, PNPLA6, GNL3, NKAPD1, SH3GL1, HSPH1, RPL13, CAD, MAP4K4, ANKLE2, EBNA1BP2, SAR1B, XPOT, CPD, DHX15, AGTPBP1, RPS5, BOP1, DGKE, RAP2C, LDHB, POLD1, HDAC5, RPS3A, OGT, BNIP3, UBE2J1, NAP1L4, ANKRD17, FAU, YTHDF2, VPS13A, WDR11, SRP68, HSPA4, SMARCA4, NOP56, RBM26, ACLY, C9orf72, LARP1, IRAK1, CALD1, STEEP1, MCCC1, TECR, ALS2, TBC1D10B, UBAP2, CISD2, SYAP1, FAM91A1, GNL3L, ATP5F1C, XPO1, VCP, EXOC2, CBARP, USP30, CIP2A, HELLS, PDIA3, SLC25A46, DDX54, PRDX1, RPL27, TACC1, RPS26, EPB41L5, TRIO, MTX3, NSDHL, DNAJC16, RAB24, PEX11B, RABL6, TFRC, CEP170, ATP5F1A, BRD7, TMX1, EEF2, MTARC1, VEZT, H1-0, CEP250, FLNB, KIF11, PBXIP1, RAB11FIP5, HSPA6, CEPT1, RAB3GAP2, XPO5, RAB11B, IRS4, KIF14, CYB5R3, TP53BP2, EIF5B, EXOC1, ANXA2, OSBPL3, OSBPL11, TDRKH, CANX, TEX2, UPF1, MIGA1, MTARC2, ACSL4, MICAL3, BLTP3B, TTK, OSBPL8, TANC2, NUP214, TUBB4B, RAI14, FAF2, H1-4, INPP5F, CTTN, OSBPL9, RPL23, FERMT2, CHMP2B, SDAD1, DDRGK1, ITSN2, DLGAP5, COPA, SEMA4C, GORASP2, RPS4X, MRTFB, RPN1, SNX1, STMN1, UBAP2L, RPL17, LRPPRC, CC2D1A, NCOR1, MIEF1, FKBP8, C1orf35, SON, ABCF2, NOM1, RBSN, TJP2, RPL28, USP9X, RPS3, BAX, ASPH, AKAP1, EIF4G2, MYCBP2, AHNAK, ELAC2, SND1, BPNT1, TRAPPC10, PSEN1, AHNAK2, ANK3, EHBP1, FAM114A2, ABCF1, CYLD, STK38, DSG2, ANKS1A, ANKRD11, AP3D1, PEX1, NAP1L1, SEC16A, TAB2, RPL34, PRP4K, IFIT5, SLC1A5, ETFA, PIK3C2B, OSBPL6, AMOT, MPRIP, AUP1, DVL3, NOC3L, RAPGEF2, ZNF318, SLC19A1, HNRNPU, HSPD1, NAT10, CYFIP2, SPICE1, DHX29, PEX14, TPR, ZC3H11A, RSBN1, TBC1D4, MUC19, RABL3, UACA, SCRIB, UBXN4, PGRMC2, MTFR2, SLC25A5, USP10, KPNB1, SYNJ1, LEMD3, DBNL, VAMP3, VAPB, HUWE1, EXD2, RAB11FIP1, ITGB6, SUGT1, C17orf75, USO1, SRPRA, SF3B1, NCK1, PPFIA1, MTMR3, MIA3, SLK, UBA1, CWF19L2, PEX13, TYK2, CRK, RRP1B, ROCK1, DLG1, MAVS, RPL38, PFAS, PRPF6, DHCR7, DYNC1H1, TOP1, EEFSEC, TSC1, AHCTF1, TUBA1A, SBF1, TUFM, RPL18, VCL, PHGDH, RPL27A, VCPIP1, CHD6, GTPBP4, NUDC, RPL26, TBC1D2B, VPS13D, LRBA, DHRS7, ATP2A2, ACTG1, AURKAIP1, ACACB, PRKAR2A, PPFIBP1, PRXL2A, AKAP12, ARHGAP1, FAM135A, RABGAP1L, GPATCH4, TMEM135, UBE4A, EPS15L1, PICALM, SAP30BP, UTRN, SLC25A6, SERBP1, RPL21, MYH9, MAGED2, MYO1E, LTN1, ENO1, COPB1, NUMBL, PTPN13, PTK2, TTF1, YEATS2, RPL19, ARL3, TOX4, GARRE1, ARF1, DNM1L, OCRL, NME2, RAB3IP, APBB1, RALGAPA1, ASCC3, TANGO6, ATAD3A, HCFC1, DIAPH3, SMCR8, ATP2B1, FUNDC2, HSPA1B, WDR3, AASDHPPT, NUMA1, TUBB, AGK, SPART, RANBP2, LARP4B, LRRC57, ESYT2, SASS6, HEATR5A, RRP1, RAPH1, SLC25A3, ITGB1, NONO, RPL36AL, TOR1AIP1, PEAK1, PRKDC, TANC1, DENND4A, HACD3, UPF2, HNRNPK, PRDX4, VPS51, SRRM1, TMF1, AP3B1, RPS6, HGS, RAB29, PIK3C2A, CTPS1, AFG3L2, ARGLU1, VPS8, RPL36A, SMAP2, PLA2G4A, PTPN1, DENND4C, MTDH, ZC3HAV1, NRDE2, DOCK7, SOS1, IQSEC1, DVL1, EZR, THOC2, LUZP1, FNDC3A, DIS3, PDLIM5, SCYL2, PCCA, USP32, WDR6, NPM1, XRN1, CRKL, PCBP2, ABCF3, CNOT1, PREB, PC, CEP350, SMC1A, DSP, BCL2L13, ATP1A1, RABGAP1, RABGEF1, CEP85, FANCD2, AGAP1, USP14, TBL2, TAOK2, LRRC59, GPAT4, PIK3R2, RAB11FIP2, PTPN23, CDC42BPA, ALMS1, SLC7A5, FHOD1, CCDC88A, AP2B1, ABCD3, SCAMP1, CHML, EXOC4, EIF4G3, LONP1, ARHGAP23, C2CD2L, CNN3, PRKD3, MICU2, DCTN1, TTC28, DDX24, RNF213, PHLDB2, TTC3, ALDH1B1, SART1, IGBP1, MAOA, RIF1, ATXN2L, DSC2, NF2, HMOX2, HSPA8, LRTM3, ARPIN, ARL6IP5, JAK1, RPS14, HDLBP, EVI5L, LAS1L, ZNF281, CD2AP, RPS8, EPB41, ARCN1, IPO7, RUFY1, DAXX, MTX2, C11orf98, PPIG, RPL35, UNC45A, SNAP29, UBIAD1, MTFR1, GAPDH, ZYX, SCYL1, PRDX3, ERCC6L, DYNC2I1, ATPAF1, SLC26A6, RRP12, RPL11, TMEM131, RAB7A, FLNA, CENPF, CYB5B, C2CD5, HBS1L, UNC5B, SLIT2, MAP4, REPS1, BUB1B, RELCH, MCM3, FASN, ARHGEF40, TMEM87A, ACACA, RAB10, PLEKHA5, SRRM2, SMG7, PHACTR4, PDZD8, ESYT1, MYBBP1A, TBC1D12, GPATCH8, MAGED1, RPS16, NISCH, CEP78, PPIA, SYNE2, KTN1, CLCC1, MYO9B, APC, PHLDB3, GOLGA5, ARFGEF1, SEC24A, JPH1, NTPCR, HSPA9, RAB3GAP1, IMMT, ARFGEF2, AFDN, SMC4, MDN1, LARS1, MRPS12, ZNF598, SEPTIN7, PCMT1, MTMR6, GIGYF2, OBI1, PEX3, WWOX, MTFR1L, N4BP1, SLC3A2, STX5, ACBD3, CLINT1, AGAP3, SPAG5, PKN2, ERC1, CENPE, RPL10, UTP20, CDK12, PHF8, WIPI2, EPS15, SURF6, RIOK1, ARHGAP35, SEC24B, EIF2B5, TBC1D15, ZMYM1, ACSL3, ANKRD50, PPP1R12A, CCDC47, RRBP1, IARS2, RPS29, MYO9A, STMN2, PES1, RPL26L1, RALBP1, RPL8, NF1, SLC6A8, TBC1D5, USP5, RASAL2, DENND5B, ZFYVE16, ANKHD1, UFL1, TLN1
Column: elife-45916-supp3.xlsx-Rab11_QL-Gene_NAME

Genes (784): HSPA1B, SLC30A1, NECTIN2, SLC19A1, PDLIM5, FLNA, ROCK2, GOLGA4, FTSJ3, UTP20, ARPIN, HSPD1, RPS23, EXOC1, GAPVD1, PDLIM1, CPSF3, UBXN4, VPS13D, DST, RAD50, SLC6A15, DDX52, NPLOC4, TBC1D15, SND1, SUGT1, CHD8, MYO9B, PLA2G4A, TYK2, NCAPD3, PFN1, ABCF1, TANC1, LONP1, EHBP1, UBE2M, CISD1, GPRIN1, ARMCX3, C9orf72, RPS13, SLC1A5, RASAL2, ACLY, SGPL1, CHD7, H1-4, XPO5, ZYX, ITSN2, PRKCD, NUMBL, HSPH1, RPL36, LARP4, SPAG9, PLEKHA1, PTPN14, MTFR1L, GOLGA2, NDC1, TMPO, CHML, NISCH, RTN4, FAM91A1, RIOK1, ACBD3, CC2D1A, SMAP1, C2CD5, PREB, TBL2, SH3PXD2B, TUBA1A, TAOK2, ERCC6L, NUCLEOLIN, MYO9A, TBC1D4, MPRIP, BAG3, RAB43, TCOF1, PDCL, TPR, CKAP5, UBE2J1, TPD52L2, PIK3C2A, TMEM135, SNX1, AKAP12, ANKRD17, USO1, SNAP47, CENPF, STMN1, PEX19, AFDN, FASN, RAB3D, ARF4, PPIB, OSBPL3, TRAPPC9, MCM3, MICAL3, PLEKHF1, MYO1E, USP32, EIF4G2, MAOA, ESYT2, BAX, RAB1A, RAB11FIP1, ZC3HAV1, AURKAIP1, SLK, THOC2, TOMM22, GAK, DENND4C, MAVS, U2SURP, COXFA4, TLN1, SLC38A1, CDKAL1, TFRC, MRTFB, TAOK1, RPL31, MTDH, NF1, RAI14, ATG2B, PNPLA6, FBXL4, NOM1, RPS27, MAP7D3, LIMD1, CSTPP1, SLC1A3, RPL8, HSPA4L, SLC33A1, RPS3, ZC3H11A, CNOT1, RPL29, RAB2A, ALDH3A2, DHX29, H1-10, ATAD3A, TANC2, ARL3, TTC28, PES1, RANGAP1, RPS6, DDX24, NUDC, PALD1, BCR, CEPT1, RPL36A, NCK1, SH3BP5, HCFC1, DVL1, SRP68, PRPF6, GNL2, ADD1, OGT, TBC1D2B, RABL6, WDR41, TSR1, VPS13A, DDX10, ACACB, ARHGAP23, NCAPG, IPO9, KIF1C, OSBPL8, IFIT5, TBR1, INPP5F, CCT8, HSPA5, SNRNP200, SRP9, RNASEL, OCIAD1, ANK3, DHCR7, MCAM, SLC26A6, TOX4, RPL10, GIGYF2, TMX1, TMEM87A, PAICS, RPS26, CHD6, IPO7, TEX2, ARF1, RPS2, ANKHD1, TIMMDC1, DCD, EFHD2, TOP1, SCYL2, YTHDF2, TAB2, TTC1, ARMC10, YKT6, BRAP, RAP2C, SCYL1, LEMD3, RPS29, CFL1, ITGB1, AVL9, MAP4, RABL3, OSBPL9, CXADR, RAB6A, RPL35, RPS9, LARP1, EPHA3, AP3D1, EIF4ENIF1, CORO1B, RPS18, ADAMTS1, NKAPD1, MUC19, AGFG1, MYO10, HK1, ZNF598, SGO2, BOD1L1, MCCC1, ACSL3, TUBA1B, MTMR6, SCRIB, OSBPL11, RHOT2, CDCA3, AAMDC, UTRN, RABGAP1, POLR2A, CTPS1, AMER1, LBR, XPOT, SLC3A2, PSEN1, DIS3, UNC5B, BCL2L13, SRPRA, RPL32, HNRNPU, MIEF1, NAT10, LRBA, H1-0, MAP4K4, FAM171B, PRPF40A, SPART, H1-2, JPH1, WIPI2, ARHGAP1, RPL28, HGS, SYNE1, TBC1D10B, UBE4A, CNOT12, LLGL1, MRPS12, EIF4G3, SLC7A5, PABPC1, AARS1, DLG1, HSPA9, SMC1A, SEMA4C, FLNC, MTX2, AHNAK2, SURF6, ATP2B1, SEC24B, VPS13C, AAK1, EPB41L5, UACA, SMAP2, RNF213, NUMB, AGAP3, MRPL14, RANBP3, TACC1, RAB3GAP1, NME2, PTPN11, VAPA, PLD6, CSDE1, RAB21, TAGLN2, AKAP17A, SNAP29, UBAP2, ZBTB33, ACBD5, SLC25A3, EPB41L3, NOP58, RPS16, HK2, N4BP1, PEX14, SCAF1, NUP155, CEP78, PHF8, LTN1, NAP1L1, DSC2, MAP1B, TXNL1, PPFIBP1, HBS1L, PICALM, STX5, EIF4H, TUBB, UNC45A, MTFR2, LYAR, MCL1, ANKRD11, XPO1, ACAT1, NEK4, TOR1AIP1, CD99, GEMIN5, FAF2, PRDX1, NTPCR, CIP2A, TIPRL, ALMS1, GDAP1, RAB11FIP5, CHERP, RPS27L, TTF1, DDX54, ABCC5, HAUS6, CPT1A, LYPLA2, IRAK1, SLITRK5, MTARC2, ARHGAP35, VEZT, RBM26, DNM1L, HACD3, UBA1, TSC1, EIF4G1, MTARC1, APBB1, SAR1B, SRRM2, ANXA2, EXOC4, YEATS2, SMG7, MIGA1, CKAP4, RPL19, RALGAPA1, VAPB, CAD, GNL3L, RPL38, CEP170, FAM114A2, ITGB6, HLCS, SYAP1, MICU1, CHMP5, ATP2A2, WASHC2A, RPL34, GPATCH4, EIF5A, PPIG, AGAP1, PRPF8, NEK9, MYH9, GCN1, AHSA1, ARL1, SLC6A8, ZNF318, XRN1, FKBP8, ABCF3, NUCKS1, CHMP2B, RUVBL1, WDR6, TTK, SLC39A10, SART1, PGRMC2, SYNJ1, RBSN, AFG3L2, RPL26L1, ENO1, DOCK7, BUB1B, PRKDC, PCBP1, IGF2R, RPL27, FAM135A, TMEM131L, PPFIA1, TRIO, KIF5B, ABCD3, IMMT, UBAP2L, LRPPRC, FMNL3, LMAN1, RPS15A, CCDC88A, RALBP1, LUZP1, RPS3A, DYNC1H1, HSPA8, TDRKH, PHLDB2, NOP56, GGA3, NUP153, SLIT2, RPS27A, GPRASP2, WWOX, MYO6, RPS14, TTC3, CACYBP, AKAP1, TMF1, CTNND1, RPL21, RAB7A, AMOT, SON, CLINT1, FNDC3A, ESYT1, PCBP2, RPL22, SLC25A46, PHF6, ARHGAP21, SNX2, CYB5R1, HSPA6, CCT6A, CRKL, ARL6IP5, PEX1, EZR, ANKRD26, EIF4B, MDN1, REPS1, RAB10, CCDC43, DYNC2I1, AP2B1, C11orf98, ZNF281, AKAP9, FUNDC2, PLS3, MTHFD1, KTN1, CCDC59, RPL11, PCNT, HSP90AB1, RPL23, RAB8A, KNOP1, MTX3, PTK2, GORASP2, SLC4A7, RPL37A, CDK11B, FANCD2, MYBBP1A, RARS1, SEC61B, DVL2, PRKAR2A, MACF1, MTR, GAB1, PTPN13, CDC42BPA, SRRM1, KSR1, IPO5, PTPN23, SH3D19, SLC25A5, OCRL, EIF5, SEPTIN9, KIF14, CNN3, BOP1, RNF123, LRRC57, DLGAP5, SLC25A6, ATP1A1, C1orf35, NUMA1, RRP1, PCCA, DBNL, RANBP2, RPL13, GOLGA5, CRYBG3, RDX, CNP, MTFR1, ATP5F1B, NOTCH2, NAA50, RPL36AL, CALD1, FLNB, JAK1, PRKD3, CPD, CACHD1, USP15, USP10, PEX3, MFF, SEC16A, TNRC6B, NOC3L, RAB11B, SPICE1, NAV1, RPS25, RPS19, BBX, NUP214, CRK, ARL6IP4, PDXDC1, CBL, CYB5B, ARFGAP1, ARGLU1, CYLD, GCC2, TUFM, IRS4, VBP1, SMCR8, PEX13, TUT4, CDK5RAP2, PHACTR4, RAPGEF6, IARS2, VPS54, TRAPPC10, ERC1, EMD, MIA3, STK38, EEF2, ELOA, NRDE2, TOMM70, PDZD8, RPL18, RPL23A, EPS15L1, MYO5A, ABCF2, ACTG1, SEC62, EPS15, MRE11, ACSL4, RPS8, RPL27A, AGK, CTTN, VCL, MAGED2, RRP1B, RPS4X, TUBB4B, MTHFD1L, RRBP1, PRDX3, SNRPE, DSP, ATP5F1C, FERMT2, CAMLG, PRDX4, BCAS3, PRRC2C, SEC24A, SF3B1, AGTPBP1, SPCS2, WDR44, MYCBP2, FHL1, ZMYM1, GNL3, PAPOLA, VPS13B, SDAD1, ATPAF1, EFL1, MARCKS, PPIA, GAPDH, TMEM109, ROCK1, FHOD1, DENND4A, ACACA, RPS24, DDX18, LRRC59, H3C1, AHNAK, WDR3, IARS1, SLC12A7, HDLBP, ANKLE2, RPS11, EIF5B, PEX11B, SH3BP5L, PRP4K, RBM39, COPG2, DVL3, DAXX, PKN2, RPAP3, LETM1, PTDSS1, KIAA0319L, RPL24, HSPA4, RAB3GAP2, VAMP3, MACO1, PARP1, STMN2, USP30, EPB41L2, WDR11, CEP350, PI4KB, ARHGEF40, UNC13B, CCDC47, AIFM1, DDX3X, ANKS1A, ZFYVE16, VCPIP1, GOLGB1, PTPN1, RANBP1, SEC23IP, CWF19L2, RHEB, TJP2, EXD2, FAU, LAS1L, EGFR, RPL26, DPYSL4, COG3, RIF1, BNIP3, DHX16, ASPH, CD2AP, NONO, CHD4, GPAM, DDX27, BTAF1, EXOC3, RSBN1L, BPTF, DSG2, TECR, GART, PC, PIP5K1A, CHMP7, RRP12, TOMM20, RAB29, SYNE2, SLC12A2, RPL17, OSBPL6, SERBP1, TP53I11, HDAC5, TRIP11, RAPH1, ATXN2L, AASDHPPT, USP14, COPA, EPB41, KIF16B
Column: elife-45916-supp3.xlsx-Rab11_SN-Gene_NAME

Genes (652): SCYL2, HAUS6, MAP4K4, PHB2, STEEP1, TXN, PPIA, H1-2, MUC19, DDX24, STBD1, RPL19, TUBB, CCT4, GORASP2, RPL26, GTPBP4, FASN, RPL18, XIAP, TIMM50, ELP4, NIFK, SYAP1, SGPL1, GNL2, TCOF1, PHF6, AHSA1, SLC25A1, CWF19L2, RPL31, RRP1, CSTPP1, CACYBP, RPL13, TACC1, SCFD2, CLCC1, ANKHD1, IPO9, RAB18, PBXIP1, SEC61B, RAB6A, CT45A2, RPL27, ALDH18A1, SEC16A, RPS11, PEX1, RPS27A, FAF2, NTPCR, RPL29, ESPL1, OCRL, EXOC4, CYB5B, CSDE1, XRCC6, CHERP, SERBP1, ATP5F1B, CEP170, RPS4X, ANKRD11, RAB7A, SSR1, RAB11FIP1, ANKRD17, ROCK1, CCT5, IRS4, ARL6IP5, RPS27L, RIOK1, TTK, IGF2R, WDR77, ACTG1, DNAJA2, H2AC14, RPAP3, STMN2, CLINT1, DSP, USP30, NOC3L, TTF1, GTF2H1, RPS13, RPS10, ZYX, RPL36AL, PRR11, NOL9, TSR1, POLR2B, VPS13D, ST13, HNRNPU, SRRM1, CENPF, KNOP1, ITGB1, RAB10, HSPA5, ACBD3, KTN1, GNL3, AHNAK, BAG3, LYPLA2, PEX11B, CTNND1, COPA, EPB41L2, MYO9B, DDX54, RPS26, DSC2, SPEN, RPS14, JAK1, GIGYF2, JMJD1C, SMAP1, MCAM, LRBA, FAM114A1, NOM1, RSBN1, ACBD5, ATPAF1, GAPDH, PRPF40A, GPRASP2, SLC25A46, MRPL34, PRXL2A, IFIT5, FLNB, RPL22, VWA8, LRRFIP1, N4BP1, ZC3H11A, TOP1, HSP90AB1, MTFR1, SPOUT1, RACK1, EHBP1, MTHFD1, RPS25, RBFA, ACSL3, GOLGA5, YWHAE, RPL23, SLC25A3, GCC2, AMOT, SPAG9, SART1, USP14, PCCB, TCP1, KPNB1, POLR2A, CXADR, RPS17, PARP1, RPS27, CAMLG, PRPF6, MTX3, RAB24, PRP4K, ATP1A1, ATAD1, AFDN, PGRMC2, RNF214, DNM1L, CDK11B, HDLBP, NUCLEOLIN, ZC3H7A, DTWD2, RPL24, RPS8, RPL35, BNIP3, WARS1, RPL7A, TBC1D15, ZW10, UNC45A, SURF6, GAK, MXRA7, CHMP7, EXOC2, AKAP17A, UTRN, APBB1, CCDC47, SLU7, PEX19, PCCA, ESYT1, RPS7, DNAJB6, PRDX3, OSBPL8, MCL1, TAGLN2, CYB5R3, RHOT2, VAMP3, TRIP11, GDAP1, RNASEL, ETFA, TBC1D9B, PLEKHF1, DGKE, ARL1, LUC7L3, DPYSL4, UTP20, SNAP29, SPICE1, VDAC2, MYBBP1A, TOMM20, RPS9, UNC5B, SLC3A2, XRN1, MPRIP, LARP1, VCL, DDX3X, UBE2M, NOP9, MYCBP2, HCFC1, SYNJ1, STMN1, CCDC88A, NUP153, EIF4B, EMSY, OSBPL11, RPS24, ALDH3A2, MARCKS, SLC38A1, PRDX6, ACSL4, BOP1, RANBP2, PGAM5, STX5, ATP2A2, H1-5, DDX27, CBL, BRAP, MYO1E, HACL2, SNAP23, CRKL, PCBP2, HK2, TMF1, RPL10, RNF213, TSC1, RPS20, VEZT, AIFM1, ENO1, EIF4H, FUNDC2, PRRC2A, TPD52L2, DDX47, ACACA, RPS3, RPL27A, SSRP1, IPO7, NUMB, VCPIP1, GAPVD1, NME2, ERCC6L, GARRE1, ANXA2, NAT10, FKBP8, ROCK2, RPL37, TXLNA, CCT8, DST, RAN, RABL3, PDLIM5, TMEM33, ATP5F1A, MTARC2, MCCC1, MRE11, RPL21, MRPL14, DCD, RAB29, FLNA, PRKDC, SCFD1, LRTM3, VBP1, RPL23A, H3C1, MTARC1, PRKAR2A, LTV1, IFNGR1, ARHGAP1, ARFGAP1, CRK, TOMM70, METTL13, TOR1AIP1, DDRGK1, PPIB, PEX13, RPS18, EIF5, MRPS12, SPART, MTDH, NBR1, FTSJ3, SF1, LMAN1, U2SURP, EIF5B, ARCN1, RPAP2, ESYT2, FAU, DPM1, ATP5MF, PDCL, BICD1, PIP, RPL8, COXFA4, TUFM, UBXN4, ACACB, UPF2, H1-10, RPL32, NKAP, DSG2, TMA16, STX12, NKTR, SON, RAB3GAP1, RPS2, HLCS, DVL1, RBM26, CEP78, RBSN, MFF, RPL38, RBM39, HK1, C2CD5, RBM25, GOLGA4, TMCC1, PPIG, MTR, RPS15A, CTTN, RPL34, TMX1, PRSS3, RPL37A, H1-4, COG3, CRYBG3, MICU1, MAVS, BICD2, FHL1, VPS13A, ZC3HAV1, HNRNPK, DVL2, CKAP5, SEMA4C, PCBP1, MAOA, RPL6, DHX15, SNRPD3, APP, SLIT2, EIF4A1, ACAP2, CANX, AKAP12, TANC1, TUBA1A, CNTRL, RAB33B, CNN3, MCM3, PRPF8, AAK1, ARL6IP4, ABCD3, NBAS, USO1, VPS13C, ITGB6, OSBPL3, LSG1, GCN1, EZR, HMOX2, CDCA3, VAMP7, GART, ZMYM1, CLMN, UBAP2L, HNRNPD, PLIN3, PES1, SNRPE, ARPIN, MYO19, EFHD2, UFL1, EMD, MAP7D3, NFXL1, EPS15, GTF2H2C, XPO1, NME1, RPN1, HSPA6, PNPLA6, TMPO, TBC1D5, CPT1A, TIPRL, CCDC43, EEF2, STK38, SNRNP200, CDC37, FMNL3, RPS16, GSTP1, MED1, PC, SEC22B, SYNE2, HSP90AA1, C11orf98, RANBP3, EIF2B5, NKAPD1, OGT, CBR1, TAOK1, EPHA2, CIAPIN1, IMMT, MIA3, RPS3A, RPL17, FRG1, HEATR3, MAP4, RAB9A, MYH9, LRPPRC, SCAF1, SND1, LBR, LRRC59, PDZD8, ATP5F1C, PCNT, RPL11, IPO5, SBF1, IRAK1, PLD6, RPS12, DYNC2I1, MICU2, SLK, MAGEB2, UACA, RPL36A, RAB3GAP2, YKT6, AP3D1, ATXN2L, RPS6, DNAJC7, EIF4G1, MTFR2, TBC1D10B, BUB1B, H1-0, AGK, BAX, RSBN1L, ZNF598, XPOT, BBX, WDR41, RPS23, SLC1A5, KIF5B, RAB11B, RRP12, BCAP31, TYK2, SMCR8, SLC25A11, RABL6, RPS29, STIP1, MTFR1L, EIF4G2, ELOA, SYNE1, PTPN13, RAD50, DVL3, SRPRA, PLEKHA1, EPB41, HSPD1, PFN1, UBAP2, TTC28, NASP, LTN1, SLC25A6, CISD2, PRDX1, SNAP47, RALBP1, CDC42BPA, RPS5, PEX14, NUP214, MIGA1, GOLGB1, NUP155, PIK3C2A, NOP56, CKAP4, EEFSEC, CTPS1, EPRS1, TUBB4B, STIM1, TBR1, HSPH1, RAB11FIP5, TXNL1, HNRNPH1, SMC1A, CHML, TUBA1B, SMG7, MAP1B, C9orf72, ARMC10, C1orf35, VAPB, PEX3, ARRB2, AHNAK2, DDX39A, RAB11FIP2, TMEM109, SLC7A5, AGFG1, RAB1A, RPS19, MTX2, CALD1, BCR, CHD4, LRRC57, FANCD2, SLC25A5, UBTF, PIP5K1A, NRDE2, OSBPL6, RAPH1, ERC1, SRP9, SLC12A2, TPR, THOC2, PHLDB2, CIP2A, ARF1, SLC6A15, PRUNE1, PKN2, WDR44, LARP4, GPATCH4, LUZP1, NUMA1, PDLIM1, RPL28, HSPA1B, PTPN1, RANBP1, RRP1B, SEC62, HSPA8, LETM1, CORO1B, LDHA, TARS2, PPFIA1
Column: elife-45916-supp3.xlsx-Rab18_QL-Gene_NAME

Genes (763): MAP4, SCYL1, DDX42, ELAC2, CALD1, PTK2, RPL18, ERCC6L, CANX, RABL6, OSBPL11, CSDE1, LRPPRC, RPL28, ENO1, RIF1, FKBP4, TRIP11, STX5, TOMM70, HNRNPU, RRP12, RPS27, TIPRL, BPTF, VPS13D, DST, CEP78, RANGAP1, FMNL3, AFDN, SNAP29, HSPD1, GAPDH, CRK, YWHAE, RHOT2, ACAP2, USP32, RRP1B, LRRFIP1, SPDL1, ASCC3, EIF5A, TCOF1, PCBP2, CNN3, RARS1, RPS9, OSBPL3, AAK1, VBP1, TSC1, TMEM33, SLC25A3, KPNB1, KNL1, TSC2, CKAP4, NOM1, RAPH1, DENND5B, RPL22, RABL3, EIF5, GTF2H1, PRDX3, EEF2, CTTN, MTHFD1, GPATCH4, TOX4, HSPA8, VPS13C, DHX16, RPAP1, SGPL1, ALDH3A2, TBC1D4, TXLNA, TMCC1, MYCBP2, SRP72, TP53I11, PEAK1, CT45A2, ATP1A1, UBE2M, TBC1D5, PRPF6, ASPH, HAUS6, ACTG1, STEEP1, STK38, RPL26, SLC1A3, LATS1, FUNDC2, EXOC4, PTPN13, CLEC16A, ANKRD11, SRPRA, DENND4C, UACA, TTC28, ELP4, TBC1D15, KIF14, STMN1, ARFGAP1, ZNF318, XPO5, VCPIP1, SLC12A2, MAOA, NCAPG2, CLINT1, RAB11FIP1, TMPO, HSPA6, CAD, SON, RAB5A, NUCLEOLIN, RPL32, SART1, LSG1, CPT1A, CFL1, DDX54, CDC42BPA, MAP4K4, GTF3C1, HM13, KDM3B, CDK11B, RACK1, TBR1, SND1, CSE1L, CXADR, AHSA1, RPS13, IFNGR1, DPYSL4, TUT4, LRRC59, C11orf98, HSP90B1, AHNAK, MYBBP1A, RSBN1L, RRP1, YKT6, ITGB1, RBFA, TANGO6, ATP2B1, RUFY1, KIF11, ATP5F1C, CIP2A, JMJD1C, ARL6IP4, PRDX1, TOMM20, HSPA1B, MIA3, ACACA, RAD50, UPF2, CROCC, SLU7, IMMT, XPOT, NUP153, H1-2, PPP1CC, ECD, AKAP13, DENND4A, PHLDB2, DSP, C2CD2L, NBR1, GAB1, COPA, EHBP1, RPS21, GORASP2, ARMC10, MCM3, RALBP1, BICD2, HK2, ACBD5, STIP1, TUBB4B, SLC38A2, ARFIP2, WAPL, RPL36A, RPS5, PIK3C2A, ANK2, ZC3H11A, DSC2, UBAP2, C1orf35, PLEKHG4, DNAJC7, CORO1B, WDR41, TTC3, SEC16A, ATAD1, WDR11, SEC61B, ERC1, ATXN2L, DOCK6, SEC22B, H1-10, ACBD3, SF1, RAB3GAP1, MRE11, CLTC, ANKHD1, TBC1D10B, TMF1, PTPN11, DDX47, DNMBP, DYNC1H1, CBARP, FASN, RALGAPA1, VPS50, NPLOC4, CHML, GPAT4, HSPA4, DNA2, NAV1, RAB11FIP5, ERBIN, RPS14, LRBA, TOP2B, EXOC2, LBR, GARRE1, UPF1, RPL36AL, RPS15A, SYNE2, KIF7, USP9X, ZMYM1, TPR, EPS15, SLC25A5, CHMP7, MCCC1, MICU1, FTSJ3, R3HDM1, SPART, PEX11B, SLC16A1, IRS4, CPD, RPL24, RPS16, BRAP, RPN1, ASNS, DDX17, USP33, MYO9A, LTV1, RPL13, TRAPPC10, EMSY, EIF4G3, FHL1, ATP5F1B, NUMA1, MARCKS, PIK3C2B, NCAPG, SERBP1, SLC30A6, RPL17, VPS13A, RPL38, PPFIBP1, CKAP2, ARF1, ROCK1, PTPN23, GNL2, SPEN, RPL37A, H1-0, SRRM1, HNRNPK, BAX, MACO1, EMD, ZNF598, EIF3A, HSPA9, RAB29, CEP85, EPHA2, SNRPE, CBL, GPRASP2, RPL8, EIF4G1, EXOC3, IRAK1, CNP, USP10, SEC61A1, SLC38A1, CEP170, PRPF3, EI24, EFHD2, RPL21, TMEM131, PIP5K1A, MYO9B, UBE4A, VAPB, SYNE1, HSP90AA1, ATP5PO, TUBB, SH3RF1, AP3D1, PRR11, HELZ, RIOK1, U2SURP, RAB3GAP2, LTN1, LETM1, PRRC2A, PHLDB3, CNOT1, DTWD2, DMD, PLA2G4A, UNC13B, PDXDC1, EEFSEC, STIM1, PLS1, SLC25A6, STAT3, SLC3A2, RPS26, CHD6, VDAC2, MRPL14, SCFD1, ANKRD17, TANC1, SLC6A15, TJP1, GART, GOLGA3, GCC2, PKN2, POLD1, MAVS, HSP90AB1, TUFM, GAPVD1, TRIO, DIAPH2, PLCH1, ARHGAP1, SCAF1, AARS1, CCDC88A, RPS3, SOS1, ESYT2, SEC24B, UBAP2L, RPS27A, SNAP47, CCDC43, CISD2, NFXL1, WDR44, PLEKHA5, NAT10, RAB30, PCNT, SLITRK5, IPO5, MYO1E, SYCP1, ZC3H7A, SEC24A, BUB1B, MAP1B, UTRN, PDZD8, MUC19, SSR1, HEATR3, OSBPL9, TCERG1, WNK1, GRK2, NONO, RANBP2, CWF19L2, EPHA3, PTDSS1, MYH9, PLS3, TCP1, PCCA, NAP1L1, NECTIN2, RPL35, ARL6IP5, PRKD3, DHX15, GPRIN1, NRDE2, ARHGAP21, RAB11B, COXFA4, N4BP1, POLA1, PRKDC, GOLGA2, KIF5B, EIF4G2, CPSF6, SLC1A5, EIF4H, CEP350, SMCHD1, RAB11FIP2, ANKLE2, PICALM, RPL19, RPS29, RDX, PCNP, LARP4, PDLIM1, ANXA2, C2CD5, PGRMC1, CLU, FLNB, MTDH, CAMLG, CRYBG3, MSH6, ARPIN, RBM10, SEPTIN9, VPS53, NAA50, PPFIA1, TOR1AIP1, ETFA, HDLBP, MTARC1, RBM26, MFF, LARP1, RNASEL, EZR, SLC25A4, DNAJA2, PHGDH, UNC5B, SPICE1, EIF5B, SNRNP200, SLK, WARS1, PEX13, MICAL3, MAP7D3, NF1, HNRNPA1, EXOC5, XRN1, DOCK7, VAMP3, CHD4, NDC1, CABLES1, TYK2, POLR2A, CENPF, TUBA1B, SMCR8, UFL1, CTPS1, ARCN1, NTPCR, TARS2, PES1, RPL27, RPS3A, DAB2IP, ITGB6, DVL1, GOLGB1, ARHGAP31, METTL13, FRG1, CDKAL1, SLIT2, GIGYF2, DDX3X, RPS11, ACACB, KNOP1, NCAPD3, NOP56, GCN1, MRPL34, SURF6, WDR77, GEMIN5, CTNND1, SMG7, PRAF2, KIAA1671, ADD1, ELOA, TMX1, TXNL1, PEX1, TEX2, FKBP8, AGK, ESF1, MTFR1, TUBA1A, ERCC4, RPS18, DNAJB6, THOC2, RABEP1, NUP155, DDRGK1, H1-4, SH3PXD2B, ATP5F1A, CHM, BCOR, ZC3HAV1, ATP2A2, MTX3, TTF1, CKAP5, SLC25A1, RNF213, NUMB, MCL1, NCOR1, IGF2R, DYNC2I1, HLCS, CDK5RAP2, MTARC2, CNOT12, ROCK2, ACSL3, CYFIP2, GAK, CC2D1A, IQSEC1, SYNJ1, DGKE, PRPF8, APP, IPO7, CENPE, TAGLN2, TIMM50, RPS23, RANBP3, RPAP3, PARP1, GOLGA4, EIF3B, HSPH1, RPL34, RPS24, FAM91A1, PLD6, RPS4X, FLNC, SLC25A11, CIAPIN1, RPL29, RPS2, UBE2O, RPS27L, GNL3, ZYX, RPL27A, NOTCH2, TTK, PHF6, UNC45A, H4C1, UBXN4, VCL, TOP1, ABCD3, DPM1, VPS13B, PIK3R4, SBF1, PRKCD, RPS25, SPAG5, DNM1L, TMEM87A, TACC1, POLR2B, RPS17, DLG1, PCBP1, MTHFD1L, HK1, CDK5RAP3, AHCTF1, CCT2, GOLGA5, RAB10, SEC62, SH3D19, RPL10, RPS8, AKAP10, SMC2, ATPAF1, PAPOLA, EPB41, RPS12, RAPGEF6, MED1, RAB43, NOC3L, SNX1, MTR, HUWE1, RAB7A, RPS6, CCDC47, SMC1A, BOP1, CHERP, ABCC5, H3C1, PRP4K, TP53BP2, RPL23A, DOCK11, NSDHL, RPL23, HSPA5, SCYL2, SCRIB, RICTOR, TMA16, OSBPL6, USP30, PI4KA, BBX, BCR, ERAL1, IQGAP1, EIF4B, NUP214, CCT5, ZFYVE16, GTPBP4, WFS1, PLEKHF1, CRKL, MICU2, PFN1, SF3B1, EPB41L2, FAF2, PEX3, GTF2I, G3BP1, ANK3, SNX2, MIGA1, AMOT, PDLIM5, CCT6A, APBB1, LYPLA2, DHX29, RAB6A, AGFG1, OCRL, DVL3, LUZP1, FLNA, PRPF40A, KTN1, OSBPL8, AKAP17A, DVL2, CCT8, MRPS12, ESYT1, UTP20, FAU, SLC33A1, PTPN1, DCD, HCFC1, SRP9, YTHDC2, PC, SLC25A46, RPS20, POLR3A, TBC1D9B, SLC26A6, DDX27, PGRMC2, DDX24, CKMT1A, BTAF1, ELP1, UBA1, RELCH, PNPLA6, JAK1, AKAP12, RPL11, RBSN, RNF214, FERMT2
Column: elife-45916-supp3.xlsx-Rab30_QL-Gene_NAME

Genes (758): MTX3, RNF213, WDR6, NAP1L4, EXD2, RPL31, H3C1, RAB11FIP1, GEMIN5, PCNA, TMEM214, PEX11B, STX5, LIMD1, DHCR7, MAGED1, TBC1D2B, N4BP1, SPCS2, THOC2, MTMR6, RPS27L, PPP1CC, EMD, MARCKS, DHX9, IPO7, CYB5B, RPS26, RPL26, GNL3L, ZNF318, RAPGEF6, RAB3GAP2, RPS11, LDHA, NASP, SRP68, DHX15, IRAK1, TRIP11, SLC6A15, MYBBP1A, MRTFB, PPFIA1, TBL2, EP400, POR, GPAT3, ARHGAP1, PNPLA6, DENND4A, JUN, SCYL2, BET1, UNC13B, BRAP, MYO9B, MICAL3, SYAP1, MYCBP2, DDX47, RPL37A, SEPTIN9, SPAG9, SNX2, CEP170, PIBF1, MICU1, DDX54, AUP1, EPS15, HSP90AA1, MTFR1, ZFYVE16, SPART, VPS13B, RRP1, NOP16, CHD6, RPL22, SLC1A3, RAB10, LBR, ABCC5, PRSS3, TMEM109, DDX17, KIF5B, RANGAP1, HELZ, EBNA1BP2, SF1, RPL14, KIF16B, RPL37, NACA, EHBP1, PRDX3, XRN1, ESF1, RAN, OXA1L, TMPO, CCDC88A, NUDT5, HNRNPD, PRPF6, GTPBP4, DNMBP, HSPH1, TAOK1, SEC62, FLNB, CHCHD3, RAB3GAP1, RDX, RPL29, NOM1, UBXN4, CORO1B, PTDSS1, FAU, RPS13, SLC12A7, GPRIN1, UACA, TDRKH, DIMT1, TBR1, CYB5R1, RBFA, UPF2, TBC1D10B, MYH9, NOC3L, RAP2C, RPS6, SLK, CLCC1, RAB33B, SMAD3, TFAM, PCBP2, KNL1, NF1, CKAP4, PKM, HELLS, RPS23, RAB11FIP2, SLC4A7, VCPIP1, TCERG1, TMEM87A, TOMM22, TSC2, WDR41, VPS13A, BICD2, SLC25A11, FANCD2, RAB7A, PDCL, NISCH, SDAD1, RSBN1, GPAT4, JMJD1C, GIGYF2, MAP4K4, IQSEC1, RPS18, ATP5F1C, PHF6, DDX3X, UBAP2L, SLITRK5, PRP4K, SMC4, RTN4, DDX18, C1orf35, RPL18, SEC61B, RANBP3, RPL13, IGF2R, RAB8A, UBAP2, CHD4, TTC1, PLEKHF1, RPL32, KNOP1, RBM25, TCOF1, RPS14, PTPMT1, NOC2L, PDLIM1, RPS9, MFF, EI24, CCT5, SLC7A5, PCNT, TUT4, SEC63, RPL36A, SAR1B, ARL6IP5, SCRIB, PRAF2, RPS3A, DDX39A, NBR1, VDAC1, KTN1, NAT10, LTV1, RBM39, UBIAD1, PEX13, SCAMP3, CTPS1, RIOK1, HNRNPK, VCL, TUBB, ACBD3, RPL35, ETFA, POLR2B, RPL34, LEMD3, PCCA, SMCR8, RPS8, GTPBP6, HMOX2, DPM1, SLC25A1, TXN, RAI14, MSH6, H1-0, RPN1, OBSL1, NCOR1, HDLBP, LDHB, PRC1, RAB1A, GOLGB1, NUP214, RAB6A, NOP56, AASDHPPT, SERBP1, SLC12A2, SH3GL1, RSBN1L, ZYX, SLC39A10, MAVS, MTARC2, PGRMC2, KIF14, EMC8, SLC38A2, HCFC1, TARS2, MCL1, NUDC, H4C1, SEC61A1, NDC1, FMNL3, VPS13D, NCK1, SLC25A3, ARHGEF10, UTRN, IPO5, MAP4, MACO1, USP14, TTC3, RANBP1, FAF2, DENND4C, CCT4, TTK, RPL23, DMD, MUC19, GTF2H2C, STRAP, APP, CCT3, CSE1L, LRBA, TMX1, TANC1, RACK1, GNL3, RPL27, PTPN11, MYO10, MTFR1L, NOTCH2, MDN1, NME2, HK1, RABL3, MICALL1, MCM3, PIK3C2A, SSRP1, TMF1, RPS25, MTFR2, EIF4H, TANGO6, CHD7, SPICE1, UNC5B, ATAD3A, TUFM, VANGL2, RRBP1, MYO6, NDE1, MRPS12, VKORC1L1, DOCK6, TOP1, NECTIN2, NUCLEOLIN, EIF3G, PSMD4, CEP78, CUX1, PDIA6, VDAC2, POLD3, FHL1, RPS10, HSPA8, STMN2, ST13, MAP4K3, SYNE2, PFN1, G3BP1, MAP1B, SLC25A10, TAOK2, WWOX, SRP72, PEX3, HACL2, RPL27A, TMCO1, CCT2, PDLIM5, RPS20, SEC16A, HM13, UBTF, UFL1, MRE11, CDK12, GOLGA4, SLC30A6, EIF4G1, NSFL1C, TANC2, DDX41, RANBP2, EVI5, KPNA2, MIA3, PARP1, PIH1D1, RASAL2, USP7, ITGB1, LYPLA2, ROCK2, TOMM70, RPL6, PTPN13, LRRC57, LYAR, CSDE1, LRPPRC, TMEM9, RPL26L1, ASPH, RAB11FIP5, TBC1D15, JUP, PRPF8, RPL24, RABGAP1L, SEC22B, NEDD1, RPS4X, TIMM50, TOX4, TCP1, MTCH2, RPL10, PLEKHA1, PTRH2, SLC16A1, FKBP8, CDK5RAP3, PCBP1, UTP20, TOR1AIP1, STIP1, PRPF40A, MTCH1, CAD, RPS19, CISD2, SGPL1, HDAC5, RPAP3, VAMP7, SNAP23, PLD6, SNRNP200, LARP1, RPL11, HSPA6, MYO5A, SART1, ROCK1, USP16, WDR3, CXADR, RPS2, LNPEP, PLS3, MYO9A, YTHDF2, KIAA0319L, JPH1, ESYT2, RAB21, RAB3D, PRKDC, STK38, H1-10, GNL2, FUNDC2, LSG1, LUC7L2, HSP90AB1, UBE4A, USP9X, COG3, TLN1, PRDX2, SRPRB, TEX2, TUBA1B, WASHC2A, XPO1, CDK5, RPS3, SMC1A, USP32, EIF4B, PIK3R4, DNAJC1, SNX9, MCAM, TRMT10C, PPIB, ERCC6L, PEX1, CENPF, MACF1, PTPN23, DIAPH2, RPL3, NUP155, TMEM135, TPR, GAPVD1, TECR, IRS4, TP53I11, ESPL1, TFRC, GOLGA3, GCC2, UPF3B, RAD50, SLC6A8, SCAF1, PRDX4, NUMA1, KIF2A, SON, SCFD1, HSD17B12, RIF1, SF3B1, CRYBG3, MPRIP, NPLOC4, SNX1, KIF11, EIF5, IMMT, RPS24, SSR1, RPL28, NEMF, CD99, USO1, RPL17, TMEM33, PRDX1, NBAS, EPB41L5, NUP153, ELP4, VBP1, RPS27, RPS5, RPL12, PHF8, FEN1, SPEN, PRRC2C, TEX264, CLU, HAUS6, CENPE, MXRA7, NUMBL, METTL13, PHLDB2, ZNF598, RUFY1, TJP1, LTN1, EIF2B4, RRP1B, PPFIBP1, GOLGA5, TMA16, MTDH, RABEP1, VANGL1, RPL36, SNX4, BCL2L13, ACAT1, ANO10, WIPI2, PRPF3, NAP1L1, DST, NTPCR, HSPA5, KPNB1, USP15, IFNGR1, RPL21, STX12, SLC6A9, UPF1, TYK2, RUFY3, PREB, HSPA1B, RAB5A, CCDC47, TSR1, WDR77, ZMYM1, SGO2, INPP5F, OCRL, STEEP1, PC, PPP1R12A, EPRS1, VAMP3, SND1, MCCC1, YKT6, SEC23IP, SEC24B, RUVBL1, RPL23A, CCT8, STX8, YEATS2, PPIA, RAB29, RCC2, PRKAR2A, XIAP, RPL19, ZNF207, RPL38, TUBA1A, H1-4, TUBB4B, EEFSEC, RPS29, TACC1, TNPO1, STAU1, EIF4A1, IPO9, PRXL2A, RHOT1, WDR44, IARS1, RPL8, SLC19A1, GCN1, WDR11, VRK2, RPL36AL, CEP250, KPRP, PDIA3, DNM1L, SBF1, SRRM2, EXOC4, LRRC59, DHRS7, SUCLG1, OSBPL8, HSP90B1, HBS1L, STT3B, NSDHL, PDXDC1, RABL6, TAGLN2, PHGDH, PRPS1, VPS51, GPATCH4, JAK1, PGAM5, FRG1, ZC3HAV1, SMARCA4, HK2, SCAMP1, RPL4, RPS16, MIGA1, EXOC5, VEZT, GORASP2, NOP9, LETM1, RPS17, RPS15A, UBE2J1, SNRPE, PEX14, SLC38A1, VAPB, TBC1D5, RRP12, RARS1, SPAG5, GTF2H1, RPS27A, GOLGA2, COXFA4, RABGAP1, RAB11B, NOP58, OSBPL6, GAPDH, DVL2, FTSJ3, NUMB, TTF1, IFIT5, VAPA, RABGEF1, NONO, CDC42BPA, NECTIN3, TMEM131L, PEX19, RAB2A, CHP1, PGRMC1, CTTN, TSC1, PES1, VDAC3, SEC24A, CISD1, TXLNA, PDZD8, SRP9, CSNK2A2, NRDE2, GARRE1, PDCD5, PTPN1, RPS12, ERC1, PI4KA, VPS13C, SNAP29, LMAN1, SYNE1, EIF5B, ATP5PO, OCIAD1, RPS7, STIM1, PIK3C2B, TXNL1, HACD3, EZR, POLR2A, SLIT2, CPT1A, PRDX6, TIPRL, SRRM1, TOMM20, MICU2, GCC1, USP30, EIF5A, PGAM1, SH3D19, PIP5K1A, TTC28, STBD1, NIFK, CHML, DYNC2I1, SRPRA, CROCC
Column: elife-45916-supp3.xlsx-Rab33_QL-Gene_NAME

Paper: PMC6639074 (part 4 of 7)
